Paper: PMC11488539
Gene lists read by software from the paper's tables and supplementary files (Rummagene). Names were converted to human gene symbols, whatever the organism studied; row order is not kept.

Column: sciadv.ado7720_sm.pdf-8-Gene
Genes (5): GLUD1 CCNB1 GLS SLC1A5 MMP9
